Source: Rummagene, which extracts columns of genes from supplementary tables. Genes are given as human symbols even where the study used another organism, and not in the table's order.

Genes (1502): KCNQ3, TENM1, VWA5B1, H2AC16, RIT2, COLEC10, JSRP1, MEF2B, MYH3, HTR3A, NPPB, FAM43B, RGS13, PLA2G2C, PNLIPRP1, FCGBP, TBXA2R, CACNA1G, NPHS1, CNTN3, TYRP1, GPRIN2, OTOGL, MCF2, ASB12, BEND6, GPR85, ST6GALNAC1, DCT, ARL13A, CCKBR, HOXC11, ERV3-1, TARM1, PLA2G3, RHD, GPR61, TNNT2, RBM20, MT-ATP6, SH2D5, P2RY4, ADM2, CATSPER4, CD300C, MYOC, PRSS41, DCST1, CLEC4G, LDHC, ANGPTL1, AICDA, ASIC2, ALPK3, CLDN6, PAK5, GDF2, AQP7, IGLL1, CWH43, CENPM, HAMP, SPTBN4, SLC1A6, CCNB1IP1, SCN11A, DCTD, MC1R, DBH, ALDH8A1, SLC5A8, GRIN3B, GRIN1, CLDN22, NKX6-1, BATF3, B4GALNT3, AMBP, CKMT2, PFN4, EFCAB3, MYLK2, TCFL5, NPY, ATP2B3, ABCC2, SRSF12, IL17A, ANO2, SYN1, ZPBP2, ERN2, AADAC, ERICH6, ATP6V1G3, ERBB4, SPAG4, ERFE, SLC6A3, MBOAT4, BMP15, CSF3, STAC, ZGLP1, MAPK8IP2, GDF3, IHH, PIMREG, SLC36A3, ANKRD22, FBXO39, FGF17, LRRC52, PRG2, FOXA3, NR4A3, TULP1, GP6, DGKK, CBLN4, MYO3B, ITGB1BP2, PCDH18, SLC16A14, SLC25A31, SOX1, TPD52L1, GCNT3, DUSP29, PPM1N, ALDH1B1, TMPRSS9, CLCA4, HSD17B1, SPATA25, PPP1R27, ALX3, PRELID3A, CALY, CYP26A1, HOXC10, EIF4EBP3, RASGEF1C, GLDC, MRAP, HEY2, UROC1, RETN, CCIN, TMEM233, CCDC83, HCRTR1, CPA3, SHISA6, AGRP, EDAR, CYP8B1, HHIPL2, FGF9, SPHKAP, MYL11, EEF1A2, NEUROD1, NME4, UBE2U, TTLL2, TDRD1, GABRG2, VGF, GP1BB, THRSP, ZP2, CLGN, GPC5, MYOZ3, SEZ6, UCMA, SLC10A4, COL19A1, AOC3, SPSB4, GABRB2, MYBPC1, BPIFC, ACMSD, FGL1, RNF207, RBM11, GRM5, OBSCN, CHRNA5, TRIM58, GRID1, CPA1, MYH8, SDS, AQP3, TMEM63C, BOLL, GABBR2, ISM2, TMEM179, MAMDC4, ADPRHL1, NPS, FOXD4, FOXD1, LTB4R2, LRIT2, SYCP1, LRRC66, RYR2, TREX2, PBK, KCNG2, NPHS2, MYLK3, OSBP2, CASQ1, SLC4A9, IMPG1, AANAT, UBD, RHBDL1, CSN2, HESX1, PABPC5, BHMT2, RPH3A, CASR, KCNA4, NPAS1, EPHA10, PLA2G10, OCA2, FSCN3, GARIN5A, PLA2G12B, DLK1, RBFOX1, HCN4, METTL21C, CIB3, TPH1, CYP17A1, KCNH5, NTNG1, POPDC2, STMN4, PHOX2B, MAS1, CHRNA2, FGF5, WNT16, SLC2A5, AFP, ACTN2, CLVS1, MMP8, VSTM2L, IGFALS, BDKRB1, JAKMIP3, ENOX1, GPHA2, GRM1, DAPL1, NME8, R3HDML, AGR2, GJA3, MYOD1, SBK2, TRIM9, LIPN, KRT5, TGM5, CFD, SLITRK3, TNFRSF9, FABP4, POU3F2, CKM, RALYL, LGSN, KCNA6, KCNJ1, TSHB, NYAP2, RGS7, SLC17A2, MGAM, GEN1, CD5L, A3GALT2, SLC5A5, CENPK, CACNG4, SLC26A4, MYOZ2, SLC7A9, SSTR1, GSTO2, NEUROD4, CHRNA3, ACTN3, CD164L2, L3MBTL1, ABCG5, SIX3, TAL2, FANCD2OS, FITM1, WNT9B, RPL39L, UPB1, PTPRH, TWIST2, TNNC1, WFDC12, PRPH, HOXB7, SFRP5, ZSCAN30, CXCL5, NELL1, STAB2, OLIG1, FAM163A, HOXA2, SCT, NXF3, CRP, POPDC1, PET117, CAMP, JAKMIP2, DDI1, HPCA, DCAF12L2, LUM, ASXL3, PIF1, BPIFA3, ZNF483, CSMD2, AIRE, FANCI, CYB5R2, RPS6KL1, ONECUT2, MUCL1, SPRN, GARIN5B, RNF183, TSSK6, OTUD7A, ELAVL4, LEFTY2, KRT17, ACOT4, FRMD7, MANEAL, TBX20, MRGPRX2, FMR1NB, TMEM252, CHRM1, MRAP2, PAX9, TESMIN, GUCY2F, FRAT2, PRSS38, ALK, INPP5J, MUC5AC, LRRC30, CACNG6, SLC24A5, CACNA1S, HRC, LEP, TRPA1, GPR15, ACP4, TREML1, CCL19, VGLL1, DLGAP3, OTUB2, SAMD11, PRUNE2, TNFSF18, HTR6, LGR6, PNPLA1, KLHL10, IGFN1, UGT3A2, KCNJ16, C9, POU6F2, SHOX2, L3MBTL4, PABPC1L, EDN2, IVL, NXPH4, TMEM217, CACNG1, CD160, HRK, TH, SLC22A12, FUT9, ADCYAP1, COX7A1, ANKRD34B, WNT10B, ACTL9, GAREM2, ACTL7B, ALPK2, FBP1, TMEM213, SCD, TENM2, LY6G6F, BTN1A1, SLC7A14, CES4A, IGDCC3, UGT1A8, LMO3, DGAT2L6, GRIK1, TBXT, SYT4, LENEP, CIMAP1C, SLC14A2, CARTPT, GABRA1, GREM1, HMX2, PRAME, SERP2, PTGER3, SERPINI2, FBXO43, MYH2, KCNA1, TMEM40, CADPS, INA, AGXT, MYOM2, OXGR1, HTR3B, NKAIN3, AMDHD1, ONECUT3, RPL3L, TMEM236, S100A9, ARK2C, ANO5, BHMT, MYF6, ASCL2, MB, ST8SIA5, SLC25A48, SNURF, COX6A2, TMOD4, TAFA2, KCNV1, REG3G, PNPLA3, LCTL, SLC5A7, NXF2, ELOVL6, FRRS1L, PLA2G2E, SOSTDC1, ACTL6B, PRG3, FAM25C, PPY, SUSD5, PROK2, MYL1, INSL3, LRRC7, CCR8, KIRREL3, CPN2, MMP27, KLHL31, LRRC39, LMOD2, HOXA9, CRABP1, SYNDIG1, PCDH8, SAA4, CBY3, IHO1, H2AC11, REXO2, GSC, PLD5, DLEU7, OTOP1, FAM181A, SIM1, OTOA, CDCP2, SV2C, ETNPPL, SPC24, NANP, LDB3, RNASE12, TBX19, RETNLB, PKLR, DMRTA1, ADAM7, TMT1B, HSPA1B, ANKS4B, NRSN2, SPDYA, FGB, BTC, ASB18, LIN7B, LGALS7, ANKRD34A, TMEM52, ATP2A1, CCN6, AGBL1, PADI3, PHKG1, SMYD1, FGF13, FAM169A, FOXG1, PTN, SPATA32, DISP3, SYCE1, LRRC4B, DPYSL4, PRRX2, TATDN1, FBLL1, KCTD19, ISL1, GAL3ST2, XIRP1, IL17F, APOM, PKD1L1, ITLN1, LECT2, GARIN1B, KLB, ELANE, SCG3, CHL1, SIX2, RBP3, CDH20, PABPC1, IGSF21, KCNJ6, CLCA2, SLC10A1, TSPAN10, GPR84, RLN1, BTN2A2, FSTL5, ERMN, CCDC166, DNASE1, SLC45A1, DCX, MMD2, HSD3B2, KCNE1, ENTPD4, LARS2, PNMA2, UPK3BL1, PDZRN4, GUCA2A, CMSS1, LRRN2, ADGRB1, YIPF7, KCNT2, CAPN11, MATN3, SPEM1, DCSTAMP, MMP12, HSF2BP, ARHGAP40, TMPRSS3, GC, HMCN2, SOX8, DRD1, GLT1D1, MAP6D1, PPEF1, XKR5, TWIST1, PKP1, KCNJ11, CMC1, C2CD4A, BCAT1, HSH2D, GNAT2, KEL, SLC26A7, CCDC110, PSCA, MMP24, BAIAP2L2, ACVR1C, EPYC, GPR50, GNB3, BPIFA1, NEUROG2, ZYG11A, SYT1, MYL2, FAR2, PARPBP, SMTNL1, MAFA, PPP1R3G, DSC2, LBX1, DLL3, AP3B2, PCDH10, PRRT3, ZCWPW2, FAM3B, NGF, RELL2, SYCP3, CCDC63, HFM1, PTPN20, SACK1C, OPRD1, MX2, DDX43, TCEAL6, KCNH6, GCM2, GOLT1A, EFCAB9, TUBB3, CLVS2, DNAJB7, WNT3, RBFOX3, UCP1, TMEM130, CRYBA1, SLITRK1, CD200R1L, DUOXA1, POU3F1, KLRC3, MIXL1, RTL3, TTR, RNASE1, SLC38A3, CHGA, ANKRD2, NOL4, STXBP5L, C2CD4C, P2RX2, SEZ6L, GPA33, GP2, OXT, ANKRD55, ELAVL3, GNG13, ASB5, HSPB7, H2BC1, MGARP, CDSN, HCAR1, SERPINA6, SLC28A1, MT3, DRD2, DMRTA2, MDGA2, CBLN1, PNLDC1, NRSN1, ASCL3, DPYS, CYP26C1, SLC25A34, MYBPC2, GRIN2B, GFRA3, KCNJ3, NPPC, CDH17, ADARB2, SYNDIG1L, NUF2, HOXA13, SLC12A1, CABP4, GABRA4, ANGPTL3, PTGDR, NECAB1, RS1, DPPA2, HAS1, CXCL2, CABP5, DIRAS1, TROAP, GIPR, GCNT7, GTSE1, ANO3, DUSP15, DOK6, PAX1, NPTX2, SPOCK1, ENTPD8, SMPX, CMYA5, SCG2, SLC17A7, EPHA5, CDC20B, CORIN, PLN, PIP5KL1, IDO2, OOSP2, SCN4B, GAL3ST4, ANKRD7, CPT1B, ANKDD1A, CAMK1G, PEBP4, XKR7, S100A5, CHST9, CDH15, ADAM30, RHAG, C8B, CYP1A1, BMP10, GRPR, PCSK9, ACTC1, LRRTM2, TMED6, TRPV1, B4GALNT2, KLHL41, HCRTR2, MAP7D2, HSPA1A, S100A7A, GNAT3, HOXC6, KLK9, KCNC4, CHRDL2, SV2A, ADRA1B, CCDC177, PNPLA5, CEND1, NALF1, NUTM1, TRIM63, ORM1, CACNG8, FXYD2, TMEM45B, SRRM4, RIMS4, APOLD1, NAGS, SLC5A2, DOK5, SLC6A12, MYBPH, NR2E3, MEGF11, GDAP1, OTX2, SLC9B1, GTF2A1L, ADTRP, CDKN2A, SRL, RANBP3L, PZP, HES5, LHX2, FABP7, CNMD, ELOVL2, TCEAL7, SLFN14, ARL9, MASTL, PLG, TRIM43, SLC5A11, MYO18B, PHOX2A, BEST2, SERPINB12, SOX15, IGFBP1, P2RX3, GPR135, SLC35F1, GPRIN1, GPR87, DLGAP1, NKPD1, GSG1, LINGO1, NR1I3, DEUP1, TNNC2, PIRT, SPATA22, WBP2NL, AMTN, MUC13, A1CF, KCNU1, SERPINB5, APOA5, BAAT, ROBO3, A2M, ANO4, SMCO3, UGT1A9, REEP2, CTRB1, SKOR1, SPOCK3, CST6, FREM3, USH2A, KISS1, HAND2, PLPP4, ATF3, WFDC5, KLF1, SPO11, GCKR, NINJ2, MYH6, TRDN, ACSL6, CYP2E1, DEPDC1, LTF, STOML3, KCNJ14, PRELID2, NHLH1, OLFM4, XIRP2, GHRH, SLC22A8, TRIM55, CENPH, PMP2, NUGGC, RBM44, SCN8A, TMC1, TPSG1, RFX4, JPH4, ACTRT3, AIPL1, CRHR2, FAM228A, CPNE4, COL6A5, SGK2, ADGRA1, CILP2, FER1L6, ADGRF4, MTCL3, PLA2G5, RNF222, SCN10A, MCIDAS, DYNC1I1, FLNC, NOX1, GRM7, CEACAM19, STRA6, TCEAL5, SYT14, LRRD1, PROKR2, DMGDH, PALM3, GATA1, TNNI2, NLRP6, H2AC21, DMBT1, LMX1B, GARIN3, ABCA13, SCRT1, NMBR, CYP4X1, CD40LG, HOXC5, TMEM132E, COL2A1, COL15A1, MAST1, CACNA2D2, MELTF, CCDC3, HOXD8, ROPN1L, MEIOB, KRT6B, LIN28A, HOXA10, MSS51, TPSB2, GPR143, RAG1, TXLNB, VSIG8, PNMA8A, RTP1, NODAL, BPIFA2, SULT6B1, DRP2, TMEM255B, SERPINF2, UNC13C, OTOS, APOBEC2, CMA1, STK32B, PABPC4L, IGF2BP3, ELFN2, CSMD3, HOXD9, GATA4, GPR37, CFI, KRT15, OTOR, LY6G6D, GALR2, PNLIPRP2, AGTR2, KRT75, KCNQ2, TBX18, APOC3, SALL4, TACR3, CLPS, DKK1, NDST3, DNTT, NDP, CXCR1, SOST, APOA4, RXFP1, GNAT1, ART1, PDE1C, KCNA5, MPO, MYRFL, LONRF2, LRRC10, KCNJ4, KCNK10, CATSPERD, CNGA3, ANKRD1, MCRIP2, IGFBPL1, ATP2A2, FAM3D, HJV, BRICD5, CRISP2, NDST4, SOX10, ARHGEF37, CCT6B, GPR22, CALN1, SLC1A7, CCL1, MAGEE2, GDF7, CELA3B, CPNE9, MPZ, SPINK4, PINLYP, PITX1, ADRA2A, TGM7, BPIFB1, PCSK1N, LYPD8, SSTR2, CAPN12, PDE6A, NTM, NEURL2, SYNGR3, C2CD4D, H1-6, LIPF, FABP3, TTN, CSRNP3, ADAMTS14, CEL, FLACC1, OSR2, PAH, INSC, NPPA, SORCS1, KCNV2, DUOX1, LRRTM3, KLHDC7B, IL5, SLC2A4, FNDC5, FTCD, MLIP, SGCG, CNTNAP3, FGA, SHISAL2A, PGBD5, G6PC1, CTSG, CRISP3, CLEC4F, ADAMTS19, LRRC3B, MYH1, PGAM2, TRPC4, ACAN, LIN7A, LYPD5, GLRA2, COL9A1, HAO1, STYK1, VGLL2, PDC, CTNNA2, CDH18, CCL3, FGF16, SLFNL1, SERPINE3, MEI1, GPR158, PLA2G4E, KCNG3, CAMKV, FGF12, KRT13, AWAT1, NELL2, EBF2, HSD17B13, ELAVL2, NDRG4, BMP8A, HSPB3, ALOX12B, PLXNB3, RXFP4, HEPHL1, MC2R, SVIP, VIP, MYOT, RAB9B, NR0B2, BEX1, PTH2, SPATC1, NMRK2, NKX2-5, JPH3, ABCB4, OPN4, GOLGA7B, FABP2, ENPP3, MYOG, DSCAM, CRH, LINGO3, MSGN1, SPRR1A, CHRNA9, ASTN1, AHSG, TMEM169, TOMT, NXNL1, NRL, NEB, MPP3, MSTN, B3GALT2, IL2, ACSM3, TFAP2C, KRTAP17-1, CNTNAP4, TNNI3K, GNRHR, TMEM182, FXYD7, TEX22, CDK5R2, RDH16, GDAP1L1, EBF3, IL1R2, CDNF, AVPR1A, SCN9A, SNAP25, CRX, LSM5, DYNLT5, KBTBD12, APOF, ZIC1, FOXN4, CARD14, CCR10, NT5C1A, CLDN19, PCDH15, PRPH2, MGAT5B, ALX4, ALB, ATP13A5, CENPI, FHOD3, ZMAT4, CREB3L3, WNT10A, ABCC8, ABCA12, DNAH17, SLITRK5, CCNA1, SYNGR4, SYT16, IL17B, GABRR1, ASPHD2, SLN, GADL1, GRM8, FXYD4, HNF4G, NHERF4, AGT, TUB, KCNJ10, CDH19, TPSAB1, SHC3, FOXR2, NALCN, STMN3, SNAI3, MYT1, KCTD4, GABRD, MYT1L, ZSCAN10, DSG3, COX8C, PNOC, HOXC9, MYBPHL, ALOX15, TCAP, CHODL, CEACAM16, DLX5, NGFR, OCM, CIMAP1D, TMEM200C, PTCHD3, CATSPER2, ASZ1, ZFP92, PRR19, CALB1, SLC6A13, CMTM5, TKTL1, MAB21L1, FBXO40, UMOD, HGD, TNNI1, TECTA, SMCO1, KLK7, SALL3, GJB4, HS3ST4, SLC9B2, MYLK4, KRT34, NAP1L2, CPLX1, ADCY10, RYR1, NRG3, DHRS7C, SLC32A1, VSIG4, FGF23, SYPL2, RGS5, MGAT4C, PCP4, IL20RA, GRIK3, KCND2, RLN3, ETNK2, BARX1, FAM151A, HCN1, MYBPC3, SPPL2C, SYNPR, GRM6, MUC19, FOLR1, DSC3, HRH4, CSRP3, TULP2, MOV10L1, CASP14, RCOR2, KCNJ5, COL10A1, NEFH, ADGRF1, OXTR, CST9, COMP, GPR37L1, CYP27B1, FRZB, DNAJC22, BHLHE22, PRIMA1, PRRT2, GRIFIN, TNNT3, DNAJC5B, GJC3, DOCK3, PDIA2, FNDC9, AKAP6, NEFL, CPNE6, CNTNAP2, IFNA2, GPAT2, KLHL35, KRT4, NMUR1, TAAR1, PLIN1, TNNI3, IL13RA2, ADD2, CNTN2, PRICKLE4, CTRL, TRIML2, CHAT, KNG1, COX7B2, IFI44, CMKLR2, TMPRSS11A, RNF112, DMRT3, TRIM54, OMG, EGR3, USP51, SYNPO2L, HMGA2, SLC12A3, PADI1, LGI1, ZSWIM2, ADRA2B, SLC24A1, PHF21B, CNTN5, FOXI1, SUN3, MYH7B, IQSEC3, EGF, MYL7, TYR, OSTN, SNAP91, ZCCHC12, ACTA1, CELF5, ASPDH, CRYBA4, CRHR1, LRRTM1, CENPW, KRT77, G6PC2, CELF6, KCNE5, DAND5, NOBOX, XKR9, LMAN1L, SELE, CSDC2, FOXD3, GFAP, ASIC1, TAS1R2, GYS2, ADGRB3, CLEC2L, VPREB1, NANOS2, ENO3, GALNT2, APOA1, DDN, SLC24A2, GLDN, KCNA7, LSAMP, ADIPOQ, CELSR3, CDH8, PVALB, DDX25, ECEL1, F13B, SMC1B, SUCNR1, MYH4, KLHL30, DPEP3, MYOZ1, DLK2, HAPLN1, PDYN, GIPC3, RAPSN, NTMT2, PPP2R2B, VWA5B2, NANOG, KLRB1, NTSR2, TAAR5, DIPK1C, SNCB, SH2D7, CNGB1, FHL5, GSTA1, PCDH20, COL6A6, GZMK, DEFB1, SULT1C2, DAZL, CASQ2, VAX2, CPS1, SCTR, ARL14EPL, CEP55, HAVCR1, TBX15, KCNJ9, COL11A1, MAB21L2, RNASE10, ELN, HPD, NR4A1, MAGEA10, HSD17B6, TMPRSS11D, SCIN, SOX9, BTG4, SCD5, MT-ATP8, S100A8, PITX2, DUOXA2, UTS2B, SP9, ALDOB, VAT1L, ESRRB, GNG3, MANSC4, PAQR9, MC5R, MYL4, EN2, APOH, F2RL3, TSHR, HAPLN3, SULT1B1, CFHR2, KRTAP5-5, TAGLN3
Column: Table_8.xlsx-Sheet1-Unnamed_5
Caption: on the promoter ( Figures 3A, B , Supplementary Figures S4, S5 , and **Supplementary Tables S8, S9**)  Click here for additional data file

Genes (1466): H2BC3, DMBT1, MYL4, DLG5, ARHGAP32, PRMT2, ADAMTS9, GPR153, SLC44A3, ADGRA1, RPH3AL, PGLYRP4, TPM2, GRIK4, UPP1, CRISPLD2, F10, ANKDD1A, POU4F1, EPHA6, MYLK, VSTM2L, STK36, PLEKHA4, ARHGEF16, SGK2, LRRC37A, YPEL4, AK1, USP43, WNT9B, NEFH, ACAN, PLEKHG1, ANK3, KCND3, LARGE1, H2BC15, HECW1, PLK2, ABHD3, RBFOX3, GALNT16, FAM229A, LHX6, NALCN, ITGA9, SPP2, PLG, OGDHL, NBEA, ABCB11, RNF182, GLIPR2, SHROOM2, NMNAT2, SLC5A1, EPB41L1, SNCAIP, CEP170B, HEBP2, CASR, SLC16A14, RANBP3L, MECOM, NEBL, PKD1L2, SNCG, BHLHE41, NYX, HNMT, TNXB, IL18R1, MS4A2, TSC22D1, EHF, TECTA, SLC38A4, NWD1, GPR139, PRSS54, TTC24, OSM, MMP14, SARDH, TNFRSF19, CXCR2, WSCD2, CBY3, LDB3, ACSL6, IER5, CRB1, RBM11, SOX13, TNFRSF18, HEG1, KCNU1, AREG, FRMPD3, BNC2, DISP2, KCNT1, PBX1, DMKN, MYH8, MGAT5B, RTN4RL1, LTBP1, FAM186B, PCK2, GRAMD2B, USH1C, ARHGAP29, SLC34A2, OPRK1, SLC4A11, ALPK3, TNFSF4, WDR72, KCNA2, TSC22D3, ARRDC3, RFX3, ARL14EPL, MET, CFTR, ROBO3, UNC13C, CCR1, FLT4, PLBD1, IL5, PTPN5, ALDH1L2, CCDC68, GABBR2, SEC14L5, PLB1, PTPN3, MEF2B, UNG, ANKK1, LHX2, PAK6, EXTL1, RHOBTB3, TRPV3, GOT1L1, SEPTIN5, EPHB2, NUGGC, PRICKLE2, GGT1, SGCD, TMEM63C, ROBO4, CWH43, CDK14, SPOCK1, ZCCHC24, PCSK5, SDK2, COL12A1, HSF4, FBLN5, PLAT, SHC3, BMERB1, FER1L6, EPHA2, SLC9A9, LUZP2, SLC25A48, ERICH5, FHL2, TLCD4, RAB44, DZANK1, MMEL1, TTLL9, GPR82, PRDM6, GRM1, SLC6A17, TJP1, RASGEF1A, ERMAP, IL17D, CNKSR2, SLC6A11, EVA1B, MAP3K7CL, CFAP251, CTRC, CPN2, SCRN1, SLC9A2, TENM4, CCL22, COL1A1, DLX2, TBC1D10C, WNT7B, BCL2L14, CADM1, ONECUT1, ENO2, PLCB4, SCUBE1, PROX1, ANKFN1, TUBA8, VAT1L, RBBP8NL, PRLR, GPC1, SLC22A4, IL1A, PAMR1, MYH6, GRXCR1, BPI, LAMA3, NRXN2, YES1, CSF1, TBX21, TRAF4, PSD3, CACHD1, DYNAP, CAMKK1, CACNA1H, MYCL, POU2F3, SNAI1, SOBP, MYADML2, FRMPD4, OBSCN, CFI, KIF27, LRP1B, ADD2, WASF1, MAP2K6, FFAR3, STARD13, TBX5, TEKT4, SLC7A5, AGRN, TMOD2, STOX1, FBP1, FCRLB, GALNT9, H2BC4, PDE9A, TMEM255B, LIMCH1, CACNA1I, TOB1, ZBTB16, TBX10, LHX9, UMODL1, ARHGAP20, AVPR1B, GALNT15, TECTB, OPN4, TDRD1, CSRNP3, NOTCH1, PEAR1, RGS7, IL10, SERPINB2, DCLK2, EFCAB3, POU6F2, DNAH5, MUC5AC, ADAMTSL2, SSTR5, LHX1, TMEM278, CASP14, HYDIN, SLC6A2, ADORA3, P2RY14, ERG, FAM110B, DLG2, FOXH1, QTMAN, C6, CLCA2, SAMD14, IL1R2, FABP6, MAP7, SCN1A, CACNA2D2, LIMS2, COBL, TENM3, ZFPM2, EBF4, TRIB1, ENG, PPARGC1A, H1-4, TMEM132D, NEUROG2, PDPN, TSHZ2, MUC16, MYOD1, DNM1, LY75, MEIOSIN, RNF43, H3C1, SAG, MAFA, FAM3B, ADAMTSL3, NFASC, APOB, ATP4B, FAT4, XKR6, FSCN1, MST1R, TRIM66, ITGB6, MYH3, HSPA1A, IL23A, SERPINF1, CCL2, IGFN1, RASSF6, ANKS1B, ATP13A5, PPP1R13L, WNT9A, DMTN, DUOX1, GP9, EI24, IRAG1, ITGA4, LGR5, F5, TMEM212, FERMT2, NXPH4, HEPHL1, SRGAP1, CARMIL1, SLCO2B1, CCR4, ST8SIA4, CSF3, ASPA, CHL1, EFNA3, SLC5A8, SBK3, NID1, OCSTAMP, ZFP37, PRKAR1B, ARPP21, UBASH3A, KIF26A, VCAM1, TENM1, IGF1R, APBA1, ESRRB, OCM, ADARB2, FRY, GIPC3, SEZ6, FAM171A1, TGFBR3, COLQ, PDLIM1, ARHGAP15, ACTL6B, BCL2L15, AK8, GPR132, WT1, OSBP2, CHIT1, NPHS2, CEBPE, GPRC5A, SVEP1, GRM5, RAP1GAP, MYO18B, CCNO, C1QTNF1, IER5L, H1-3, ADGRG1, OLFML2B, RNF183, MPO, FSTL1, ARHGEF19, BCO1, HPCA, RELN, PTPRD, DNAH6, TRIB3, RPH3A, P4HA2, MOGAT1, CPNE2, SNX31, BMP7, SP6, GCNT4, FLNC, CD207, TMC5, CALD1, TBX20, KIF26B, PIK3R3, ANPEP, SDK1, SLC6A1, RAB15, CREG2, GIMAP4, PHLDA1, CRB2, RAPGEF4, RND3, OTUD7A, MTARC1, CYSRT1, SH3YL1, SEMA7A, PKD2L1, FAS, MUC2, FUT2, HMCN2, ENAH, TMEM95, PTPN13, MERTK, BDH2, IFNK, ADGRL3, TEAD1, SYT12, ACP3, MYH7, CLDN11, FZD5, FERMT1, TIE1, IL17B, WNT10A, CHST15, SLC45A3, PTPRN, MAPK13, CLIC5, TBXA2R, KALRN, FRMPD1, DNAJC6, IER3, HBEGF, SRC, BTC, RAPGEF3, LOXHD1, RGCC, PCDH15, CSMD1, SLC6A9, TLCD2, SKAP1, FZD4, DRAXIN, BTN1A1, SDC1, ISLR2, AFAP1L2, H2BC13, GASK1B, CACNA1G, MYPN, SFMBT2, SLAMF7, PF4, NTRK1, SYNPO2, FUT1, ATP12A, KBTBD12, GFRA2, DNAI1, CYB5R2, TIPE3, MRGPRF, ST8SIA6, FAM78B, LRP2, DNAAF4, SEMA6A, GPR158, ECHDC2, BCR, DHH, CGN, HPGD, CPXM1, HEY2, FNDC7, PRR7, PPP1R1C, VRTN, PDGFRA, NYNRIN, SLC12A8, TCEA3, GRIN2B, SCML2, SHANK2, DDIAS, CX3CL1, NEO1, PYGL, ADAM23, TRIM71, IL1B, CLDN2, CASQ2, ZBTB8B, GAB1, TSPAN15, MEGF10, KIF6, BTNL9, OSMR, FRMPD2, PROM2, IGLON5, APOL6, FPR1, ITK, ASNS, RPP25, PMAIP1, FIBCD1, LRRC9, FABP4, TEX15, KRT75, PCDH1, PTPRB, SOX6, WNK2, VSIG8, PROM1, MEF2C, RDH5, TENM2, ROR2, KANK3, MXD4, MARCHF10, CFAP69, BMP1, NTNG1, VGF, PRDM1, FKBP10, TNFRSF9, FBN1, PLA1A, H2BC11, BTNL2, FAT3, EDA, LBX2, NUAK1, ZAN, CDH3, MYC, CELSR2, NKAIN1, TMEM53, SLC6A19, ACCSL, CLTRN, ABHD4, SPINT1, TEKT5, STK33, RBM20, EMID1, COL8A1, SPHKAP, PCLO, CYP2W1, RGS12, SLC19A2, PXYLP1, SV2C, HECTD2, TTLL7, NR5A2, GSTM2, ELMO1, MGAT3, ADGRG4, DMD, GBP3, HUNK, STXBP5L, SH3TC2, TMCC3, AQP3, GLP2R, SLC29A4, GJA1, THEM5, SUSD5, LINGO1, GSDMA, WFIKKN2, KRT7, TEK, ZBTB7C, CLCNKB, IL6, ATP2B2, ADM, FA2H, PLCE1, ATP9A, H1-1, LAMC2, RESP18, GZMB, SLC5A11, DZIP1, SLC26A4, ANKRD55, TNC, TET1, TXNDC2, MGMT, CFAP65, SHF, PDE1C, H2BC12, CATIP, CRIP2, SYTL3, IQGAP2, RAB3IL1, SORCS2, ECSCR, DUSP2, CCDC149, ADCYAP1R1, CDC42BPG, IL17RD, HR, LAPTM4B, DNASE1L3, CUX2, KIRREL3, SLC17A6, HOXA10, CLVS1, ADORA1, COL5A3, RHOBTB1, ANKRD65, TACR3, S1PR1, LRTM2, MYBL1, RIMBP2, PLXNA4, GALNT5, CD22, CPT1C, ELN, PMFBP1, CD93, MUC20, EFCAB6, SLIT3, MYH13, KCNJ15, KRT80, CDKN1A, TREM1, DGKI, ADGRB3, OPTN, EPHB1, ERCC5, CRIP3, FBLN2, NSG2, C9, NDNF, CHRNA1, PRRG4, ADAM12, LHX5, TTC21A, NECTIN4, SUSD4, CYP1A1, DIXDC1, TRPV1, LAMA2, RNF125, ABTB3, CRHR2, HOXC10, SOCS2, PARD3, TDRD5, ALB, VEPH1, NCAN, EDA2R, FAT1, DISP3, MYRIP, MMP15, SIDT1, STAC2, GBP5, LRRC4, ARHGEF28, SH3GL3, RTL1, PLEKHN1, SNAI3, PKD1L1, PRRT4, A2M, ADCY8, VEGFC, NRSN2, ADCY1, PTPN14, OTOGL, COBLL1, SCTR, MPDZ, GPR150, JCAD, COL6A6, HGFAC, SLC2A4, KRT14, DNAJC5B, GLIS3, RIMS4, TBX4, BCAM, STC2, BPIFB6, TNFRSF10B, P2RX1, EPHX1, SPACA6, DDR1, ANGPT1, ABCA12, ITGAX, TGM5, H2AC7, MATN1, DES, SLC6A18, NPFFR1, EPHB4, CNGA3, PKP1, MYH14, COL5A1, COL1A2, CARMIL3, EVC2, MROH5, LTB4R2, BEGAIN, RXFP1, TCF15, KRT12, GIPC2, RHOD, CELF5, FOXI1, MREG, IRS1, SEMA3C, FLACC1, NGEF, FCGBP, SIM2, WNT1, SAMD4A, COL6A5, BPIFB1, CCDC136, WSCD1, SLC4A4, DPP10, GLYAT, CD200R1L, CAP2, CACNG7, USP2, ENPP1, PLCB1, ATOSB, ARHGEF37, MAPKAPK3, PAX8, AQP9, LRIT1, PSAPL1, DLGAP3, KIF1A, AKAP6, SSC5D, EMP2, MEFV, MYOM3, OTOG, DSCAM, VWA3B, DDIT4, CLMN, FSTL4, DSCAML1, TMEM108, CTNNA3, FOXD2, PKHD1L1, PALLD, NPDC1, TSPAN2, PLS1, PRKG2, EEF1A2, HPSE, DCDC1, UNC80, ADH7, IPCEF1, STAT4, SVOP, CCDC33, MLANA, PECAM1, SLC4A10, STC1, SPTA1, ADAMTS1, ANKAR, CSDC2, IKZF3, SLC28A1, TDRD9, GPRC5C, CCDC172, MAL, GOLM2, COL6A3, ACY3, RANBP17, AHR, PDZK1IP1, LRRC74B, DNAH10, NIPAL2, SLC47A1, DNAH3, CPNE5, S100A3, TCN2, HDAC9, INKA2, CDC42BPA, ABHD14B, SBK2, METTL27, BHLHE23, TARM1, CAMK2B, CDHR3, PAX2, SLC6A4, F13A1, NFATC4, CDH4, LILRA5, ASTL, STRA6, ZDHHC15, DKKL1, SLC24A2, GRIN1, SCN8A, GPR39, SERPINE2, LYNX1, HES2, GRIA3, FGD5, BHMT, LPIN1, PRDM16, IGSF3, TNNI1, ATP10B, STAC, OTOF, CNGB1, ESPN, THSD1, CDH15, HAL, TMEM178B, RHOV, EGFR, PAX7, GRB7, BFSP2, SOX30, CABCOCO1, SCN2B, GATA4, CNTNAP2, LMOD1, ACTL7B, MDFIC2, UNC79, FMN2, P2RX6, KLKB1, LIPN, CACNA1E, CDH1, SALL3, PPP1R9A, ARNT2, CHRNA4, PLET1, BNIP5, CTNND2, CISH, CDH13, PDILT, GRID2, KANK1, TNIK, TYRO3, CACNG4, SNTG1, SPRY4, CD34, COL23A1, C1QC, SGCE, THBS1, CDCP1, TRANK1, MYRFL, SOAT2, SLC24A4, CROCC2, VDR, EVA1C, CTTNBP2, CGNL1, ADAMTS4, SLC67A1, GRB10, MBNL1, ACTN2, DUSP8, ARG2, CLEC12A, PRDM11, COL4A2, BICC1, PRELP, MX1, ZAP70, DDIT4L, SLC26A8, DPP6, SAA4, CERKL, MYOCD, HRH1, CLSTN2, PAQR5, ADAM11, ALOX15, PLIN1, AP3B2, CD300C, POPDC2, GLI2, ADCY4, GRK3, GJA8, NEXMIF, SRRM3, HOXD4, PARVA, RNF150, MYO3B, DAO, PTPRF, MEI1, CSF2, ATP2C2, AOC1, DYNC1I1, ANO1, CFAP46, SYN2, SLA, GAD2, PLAGL1, FN1, H3C2, SLCO2A1, SLC1A4, JAKMIP3, FCAMR, RGS16, HSPA1B, SIX6, ILDR1, AFAP1, PLXDC1, KCNJ16, IDI2, MAB21L3, PERM1, CADM3, SCNN1G, PINLYP, CPNE7, P4HA3, GPR55, STEAP2, ATP13A4, LGI2, PTGS2, TCIM, SPINK2, F7, MANSC4, GATA2, TRIM43, FAM184A, RYR2, ZDBF2, SYT13, WIF1, YPEL2, TMEM37, ARHGEF9, TMIE, ALOXE3, HSPA12A, FAM163A, ANKRD31, PDE5A, SLC36A2, STAP2, FBXO15, PRSS22, CSMD2, PROCR, SULF1, PIK3C2B, IFITM1, PAX5, ADAMTS14, EGFLAM, NXPH3, EPAS1, H2BC8, ACE, SLC26A5, SLIT1, CELF4, DAPK2, CAVIN4, LYVE1, TMEM38A, SLC6A3, IL36R, TOX, SCIN, ZSWIM2, SEMA6C, PHF24, MARCKS, CACNA1B, CCKAR, RHOJ, MAP6, KCNH6, MICALL2, PRKCB, TCN1, CHRNB4, ENHO, NTRK2, ATP1B2, CAPN13, USP29, NYAP2, DUSP5, MUC5B, P3H2, KLHL30, MYMK, AKNAD1, MID2, ATP7B, RALGPS2, MDM2, DGAT2L6, PKNOX2, P2RY1, CD84, PLA2G4B, FOSL1, SH3BP4, PADI1, JPH4, PTPRN2, PLEKHA6, MYCBPAP, CXCL2, H1-5, IGF2BP1, WWC2, GRHL3, COL2A1, MRAS, REG4, PLA2R1, PLCL1, SLC12A1, ALDH1L1, PM20D1, MCAM, SLC15A1, COL16A1, DNAH12, F2RL1, PDGFC, P2RY12, ADAMTS2, PROKR2, SPOCD1, AGBL4, DLGAP2, BMP8A, CD80, CFAP44, S100A14, MYO3A, GUCY2C, GADD45B, CBS, GAS7, LIF, ULK1, H2AC4, GSTO2, CEMIP, HAPLN3, AZGP1, TGFA, MYH2, PITPNM3, LZTS1, NTSR1, CLIC6, SOCS1, ITIH4, ABCC6, MCF2L, CYP26B1, ADAMTS17, CCDC13, AMPH, STAB1, HSD11B1, TRIM7, TCFL5, LKAAEAR1, DCHS2, RBMS3, SH3RF3, KCNG1, GIMAP6, SYT16, NANOS1, DCLK1, EPS8L2, ESRP1, DGKK, COX6A2, FZD6, IGFBP5, CD4, DPYSL5, CPS1, FGFR1, HSPG2, SPATA18, GABRP, SLC1A3, VLDLR, RASL12, TSGA13, NT5C1A, NRG1, ADGRG2, NR4A3, INSRR, GAS6, NOTCH3, FCHO1, IHO1, CAMK1G, FBXL16, NEDD4, PLAUR, GRAP2, IGF2BP2, NPAS3, MGLL, ACOXL, COL6A1, ABLIM1, ACVR1C, F2RL2, TSKU, RAC3, SCN4B, UCHL1, KCNIP3, STARD10, SLC26A3, TRPM2, F2RL3, CLEC1B, LOXL1, ZG16, FAM167A, FREM1, GBGT1, MPPED1, EVPL, FREM2, ALPK2, SIGLEC1, SLC2A5, ASTN1, MRAP2, CX3CR1, COL25A1, HNF1B, SLC16A2, CYP2S1, TNFSF15, KRABD3, SEZ6L, SCN1B, TMEM233, RORC, BAIAP2, CCNG1, SHROOM3, PCBP3, NETO2, SCN10A, EPB42, TSPAN9, ABCC8, FFAR1, LAMC3, DRC7, GPR17, NCAM1, STOX2, GTSE1, SYNM, FAP, MOGAT2, HMCN1, CIAO3, KCNN3, IL34, H2AC8, CASK, RASGRF1, TRARG1, TMEM182, EPS8L3, SERPINE1, ADAM33, LIPG, SHISA9, PEX5L, MYB, PIP4K2A, LGR6, DLL1, ACSBG2, SESN3, ERC2, LEMD1, SLC26A9, ECE1, ADRA1A, PZP, SLC4A9, KCNQ2, KCNQ5, DYSF, CNTN4, CHRM3, NKX1-2, CCL4, PAK5, MTHFD1L, PHLDA3, TMEM150B, LYPD1, NR5A1, INAVA, FRAS1, CCDC24, PDE1A, KIRREL1, VASH1, MKRN2OS, ACSM1, B4GALNT3, QPCTL, GJB3, BCAR1, PIGR, UNC45B, ANO2, PGF, ACOT1, GPT2, CCDC148, SH3RF2, NCALD, DNAI2, MPP2, TIMP3, SHROOM4, TNS1, CDHR2, MYO1B, TGM2, EBF1, FNDC1, DNM3, FBXW9, KIAA1217, ANO5, SV2B, SULF2, GRHL2, SLC14A2, EREG, DPEP3, EBF2, RNF152, SCN7A, CACNG5, SCN2A, MYH4, MAST4, MDGA1, SYTL1, SCHIP1, GRIK3, SEL1L3, SEMA5B, S100G, ALX4, COL6A2, DAB2IP, SHISA8, VWA5B1, COL18A1, MOV10L1, CLDN18, STK39, EGR1, PHACTR1, ABCA4, TEKT2, PLA2G4D, RP1L1, FAT2, NGFR, PLA2G2D, SORBS2, MAJIN, ANKRD36, PELI3, ECEL1, SHANK3, LMNTD1, UROC1, CCR6, RERG, DCC, SLC7A8, RGS9, PLCH2, EML1, LPIN3, TTLL6, DCXR, DMGDH, STON2, CDA
Column: Table_9.xlsx-Sheet1-Unnamed_1
Caption: Click here for additional data file

Genes (383): DMKN, ADRB2, OTX2, TLE4, NRF1, PLEKHG6, ALOX5, EFNA1, TEAD1, ITGA2B, COBL, CHD7, YPEL3, RETSAT, PLCD4, KLHDC7A, RGS14, MAP3K9, TBXA2R, CRHR2, GNAQ, CLDN5, LRRC3, TCF7L1, BLOC1S2, RASL11B, DNAJB5, ELL3, CLEC4G, MAP7, EPHA4, DMRT1, CPNE7, PLEK2, PIAS2, RAI14, TSKU, RREB1, SLC34A3, NRG2, SIPA1L1, ANKRD11, NCOR1, SLC37A2, RHOD, NEU3, CD55, ATOSA, WNT3, PHLDA3, ITPRIPL1, DEPDC7, SIRPA, TRIM47, SFRP2, L3HYPDH, SLC27A3, CERCAM, SLCO4A1, IGDCC4, IL20RB, CORO6, SLC10A7, IKBIP, UCK2, SHPK, SBSN, SHISA2, FAM169A, TEF, MSC, KCMF1, ELOVL6, KAT2B, G3BP2, ARL15, NRP2, SH2B2, CEP170B, PALM3, SPON2, CCNG1, KRT15, BSCL2, PPP1R13L, MYBL1, FGF18, ITGB4, SCT, B3GNT8, GAL, RASD1, FGFBP3, GNE, TMEM131, CITED4, SLC2A1, CPT1C, SLC22A17, ABHD4, CEBPE, PLA2G2F, TRIM11, POU4F3, CDYL2, PPP1R3B, CDKN2B, THADA, MLLT10, BMP4, POLA1, FOXN4, SLC38A3, PKP4, BTG2, CDKN1A, HES6, FOSL1, ZNF750, MCAM, QKI, LRRC8D, HS3ST6, ARTN, RYBP, PINLYP, FOS, ERCC5, ITPR1, ZNF423, SLC4A11, RBPMS, KIAA1217, ZIC2, SPRY4, BEND3, TBX4, AMPD3, KMT2C, HOMER3, FOXJ1, ADA, PROCR, PLEKHA5, FAS, PHETA1, TET1, B3GNT4, TBL1X, MESP2, NCOA3, CHRNB4, MSI2, NKX6-2, MED13L, CELF5, NOTCH3, PRR15L, BHLHA15, RSPH6A, FAM163B, RBP7, LDLRAP1, TAS1R1, GNA15, WNT4, SCN3B, CDKAL1, SYNM, TRIP12, IRF6, AGER, TRIM71, HCN3, ANXA8, UNC45B, SLC29A4, KLHL26, HSPB2, TNS3, PPP1R36, NANOS1, ASCL2, SACK1H, SSC5D, NUDT18, LTB4R2, PEX14, SPRED2, BBC3, JAG2, LIF, WWC2, ATF3, CXCL10, STAG1, CNGA3, VCAN, LEF1, NR3C1, JMJD1C, RAP2B, APELA, GBX2, VOPP1, ENAH, PODN, PRRG4, WNT9A, DDIT4L, SCN4B, ENOX1, HSD17B1, CGREF1, CMIP, KDM5B, TRAFD1, HYAL1, LTB4R, SCX, PHYHIP, TJP2, SLC66A3, PARD3, MATN1, NPNT, CEBPB, POU4F1, KRT5, DMRTB1, ENG, KLHL42, GLI2, SH3YL1, DFFB, DMPK, SYTL1, TET2, PERP, LPAR1, NR6A1, MAGI1, JARID2, NEUROD1, PLK1, ARK2C, MRAS, RPRML, HIC1, ARHGAP32, ABCC4, CTBP2, HK2, SLC35E4, MAB21L3, MAP3K6, RPRM, KIRREL1, ELOVL2, FAABTP, SHISA4, NUDT7, COMMD3, TNFAIP6, EEF1A2, JADE1, MMP15, DLC1, MAN2B1, HSPA1A, ETV1, ITPK1, HECA, INSL3, CHAC1, TMEM150A, CAMK2A, BNC2, STAT1, MAPKAPK3, SALL4, DZIP1, ATRX, CYYR1, TNFRSF18, FAM124A, RRAGD, INSYN2A, SYNDIG1L, KAT6B, SLC25A42, LYNX1, PUM1, RHBDL1, TMC8, TGFBR3L, ALDH4A1, RAP2A, ETNK2, ETV6, SFMBT2, TOMM20L, PAFAH2, EVPL, B4GALT6, RLN1, GLP1R, SALL1, ZFYVE21, PLK2, TMEM127, PTPDC1, TRIM7, KCNJ4, NIPAL4, PARP10, FERMT2, ANGPTL2, SGK1, KDM4C, CBFA2T2, MICALL1, FZD10, MCPH1, ARHGEF4, LMNB1, PPM1N, AKAP12, NECTIN4, LDLRAD3, CD40, BEGAIN, CPNE2, ECT2, THEM5, NINJ1, MICALL2, PIDD1, PTP4A3, DUSP2, ARID1A, TAP1, SEC14L5, NRARP, FOXD3, DYRK1A, PM20D1, MLANA, AZIN2, PITPNC1, ADAMTS7, HOXC13, RAB42, VMAC, DLL1, MAD1L1, RBPJ, DCXR, GAB1, DLG1, SOWAHB, TRIM24, UBR5, IFFO1, RAB17, NR5A2, CDC42BPG, INKA1, REPIN1, ESRRB, GPHA2, MRAP, EPHX1, GPR75, SCN1B, USP9X, RTKN, INKA2, SP9, TMEM86A, RASSF10, FAM89A, EXT1
Column: Table_9.xlsx-Sheet1-Unnamed_2
Caption: Click here for additional data file

Paper: PMC9353715 (part 5 of 7)
